Gene lists read by software from the paper's tables and supplementary files (Rummagene). Names were converted to human gene symbols, whatever the organism studied; row order is not kept.

Genes (15): CCL11 CCL13 CCL17 CCL2 CCL22 CCL26 CCL4 CXCL10 CXCL8 IL10 IL13 IL17A IL2 IL4 IL5
Column: 41467_2019_12989_MOESM2_ESM.xlsx-Figure_3-cyto; 41467_2019_12989_MOESM2_ESM.xlsx-Supplementary_figure_8-cyto
Caption: The **1**  Source Data

Genes (16): CCL11 CCL13 CCL17 CCL2 CCL22 CCL26 CCL4 CXCL10 CXCL8 IL10 IL13 IL17A IL2 IL4 IL5 TNF
Column: 41467_2019_12989_MOESM2_ESM.xlsx-Figure_3-cyto_label
Caption: The **1**  Source Data

Paper: PMC6825176
